Paper: PMC12903322
Gene lists read by software from the paper's tables and supplementary files (Rummagene). Names were converted to human gene symbols, whatever the organism studied; row order is not kept.

Column: 12967_2025_7524_MOESM10_ESM.docx-0-Additional_file_10_Top_100_gene_lists_for_functional_enrichment_analysis
Genes (214): ATP5F1A, ARL6IP5, PAIP2B, TPI1, KRAS, PLB1, PDGFRA, NDUFAB1, BRAF, OGDHL, RUNX1, RIMS2, DHTKD1, SDHB, PLA2G2A, SDHC, G6PD, U2AF1, PAPSS1, LYN, HS2ST1, RABAC1, HS3ST2, L2HGDH, IDH3B, DLST, RAPGEF4, GOT1, ACOX2, PLG, SRC, FRYL, ACO1, FH, FYN, BCKDHA, SULT1B1, LPCAT1, TKT, OGDH, ALDH5A1, HS3ST3A1, ENO1, VAMP2, BCKDHB, PTEN, ACADS, HS3ST3B1, PLA2G6, CHST6, LDHA, RAB1A, PTP4A3, PIK3CA, ASL, DLD, MGMT, ACADSB, PCLO, LDHC, GOT2, HADH, GOT1L1, EGFR, IL4I1, RIMKLB, DNMT3A, LCK, HSDL2, CBL, PXN, BCAT1, ETV6, PTP4A2, GSR, NF1, MAPK3, PDHX, MDH1B, PLA2G10, MYC, ETFB, TKTL2, IDH3A, PTGS2, IDH1, ACAA2, ADCY6, PGK1, LPCAT2, PLA2G7, ATP5F1C, LUM, SOD2, CEBPA, SULT1C4, GPT, SIRT5, HADHA, GPI, NFE2L2, SHC1, GAD2, IDH2, CRK, ECHS1, GAPDH, SLC1A6, ECI1, IDH3G, ACSS2, GLIS3, TKTL1, YIF1B, SHMT2, STAT3, ATP1B3, NDUFS8, ACO2, SIRT3, CNNM3, CSK, NDST2, LDHAL6A, ACOX1, SDHA, PC, GCDH, PDHB, SDHD, ACADL, CBS, GMPS, TP53, ETFA, PKLR, TALDO1, HS3ST1, TERT, H3-3A, SRSF2, NIT2, FGFR2, ACADVL, ACOX3, GRIN2B, GLUD1, HSD17B4, PTPN11, PKM, ADSL, SLC15A1, CYP2E1, ASXL1, CS, CTNNB1, IREB2, BCAR1, YIF1A, CHST1, SLC1A1, ALDH1A1, PDHA1, PLA2G4A, NRAS, DBT, PCK1, PTP4A1, CDKN2A, GRB2, GPT2, CHST3, CHST5, REEP5, NDUFS2, HS3ST4, SUCLG2, H6PD, NDST1, MAPK1, PGD, NDST3, NNT, ETFDH, DLAT, EZH2, D2HGDH, SLC3A1, SULT1C3, ESR1, NPM1, RAB3A, ENO2, LPCAT4, ME1, PAPSS2, SUCLA2, PDHA2, GLUD2, PCK2, PLAAT3, ACADM, DLGAP3, ACLY, ACAD9, ATRX, GAD1, SUCLG1, FLT3, MDH2, NADK, VCL, GLDC, TET2

Column: 12967_2025_7524_MOESM12_ESM.docx-0-Gene_Symbol
Genes (15): G6PD, CSK, PLA2G4A, ARL6IP5, SDHA, PLD1, NDST3, HS3ST3B1, ENO1, NDUFS8, ECHS1, H3-3A, PTP4A3, IL4I1, ETFB
